Paper: PMC11118997 (part 1 of 4)
Gene lists read by software from the paper's tables and supplementary files (Rummagene). Names were converted to human gene symbols, whatever the organism studied; row order is not kept.

Column: 12931_2024_2848_MOESM1_ESM.xlsx-Table_S3-Table_S3_Instrumental_variables_for_druggable_genes
Genes (2478): BST1, SERPINF1, DHRS1, ROR1, KBTBD2, MMP25, HCAR2, TNFRSF9, BMPR2, PSMB2, FCRL6, TMED1, TRIB3, CALM2, MAP3K7, PSMA2, AMPD3, CDH2, SLC12A9, FCGR3B, RNASE2, GRK3, IFNGR1, PPIF, BCR, IL12RB1, CA14, FCRLA, CTSC, CD209, SIRPB1, STAT5B, NPPA, CDK10, CDK15, NCSTN, ABCA1, AKR1B1, IRAK3, LDHB, KCNJ11, UBA2, COL23A1, CHST10, ABCA7, SRD5A1, GABRR2, GNAS, SF3B3, TESK1, QDPR, SPOCK1, CXCL5, PTPN2, PROC, SPARC, LCAT, FCN1, CDKL3, RIPK1, TUBA4A, PROCR, CACNA1I, MAPKAPK5, RPN1, SLCO3A1, DAPK2, LILRB2, P2RY14, DGAT1, CD177, TNFRSF19, FNDC5, CPQ, KLF5, KCNK13, VN1R1, PDE5A, ALDH4A1, MTAP, KLRD1, FCAR, PDE3B, IL2RB, GPX7, APH1A, MUC1, LSS, PTGDR2, CNGA4, HDGF, GDF15, MKNK1, SFRP2, SNCA, KBTBD11, COL5A3, C4BPB, DHODH, GPR27, CACNB3, LMAN1, RPS6KA1, LTB4R2, CXCL9, TECTA, PRADC1, MUC16, PPARG, GPR25, FUCA2, SLC11A2, SIRT3, GALK1, GAPDH, IL6R, COLQ, BMP1, ALDH3B1, LMTK1, TESK2, SCARB1, TM2D1, P2RX5, ADM, IL23A, CREG1, PAK2, SPHK1, STK33, RNASEH1, UGGT1, SEMG1, P2RX6, POLB, LTA, UTS2, CD248, CDC7, TRPV3, NR2C2, MAP3K2, KIR2DL1, SLC19A1, FCRL1, CCL3L3, ALOX15B, PTPN13, CACNA2D2, NCOA3, GSTM4, NRG1, THBS4, BGLAP, MAPT, ACP6, PIP5K1C, CCL5, SLC5A11, ABCB8, CACNA1H, EIF2AK1, BST2, GART, SLC7A8, SLC5A10, CYP11A1, SLAMF8, GPC2, MMP8, CDC42, PLGLB2, MAP2K4, ADAMTS10, SPN, KAT2B, DPP9, PRSS3, NPTX2, EXTL2, ANPEP, SULT1A2, MAPK1, CYP4B1, SLC29A1, CHST13, HRAS, FSTL1, OPN3, PGLYRP1, ITGB5, RASGRP3, CTSD, PRLR, AGA, PIP5K1A, RELT, ADAM8, ITGA1, CTSE, VIPR1, SLC22A15, PPIB, SENP6, ELOVL6, ACRBP, LAMP3, TM4SF1, CLCN1, IRAK4, MAPKAPK3, BCL2L2, PRP4K, IL6, USP7, FXYD2, TLR9, PRNP, CLSTN1, GYPC, AKT3, ULK4, VAMP1, GNPTG, CYP51A1, GPR161, CDK5R1, VSTM1, APAF1, IGLL5, WDR1, ADORA2A, H1-2, CACNB4, CDK2, PTK6, PSEN2, ASIC3, PDF, GPR83, HTRA1, CD68, HLA-B, CXCL10, TRPV1, CRISPLD2, OMG, HIPK3, CD36, KCNK5, STK10, TNFRSF10A, NAMPT, TUBA1B, TLR3, ALDH6A1, NECTIN2, PLBD1, DLD, BACE2, GPR183, GPR65, SNRK, FST, NTN1, MAP4K1, SDC4, PRKG1, CGREF1, SIGLEC11, CHRNB1, IDE, NLRP3, MMEL1, CCL23, CDK14, COL27A1, CD34, SERPING1, HEBP1, FDFT1, HCK, GUCY1A1, EDAR, MAP3K9, PSMA6, SMN2, HLA-A, SLC1A3, GRK5, PLOD1, SCN4A, MYLK4, CD69, PTPN7, DLK1, FOS, BTN3A2, HNMT, CATSPER2, FER, LGALS1, AOAH, KIR3DL1, ENHO, SHISA2, FPR3, CELSR3, AURKB, ADORA1, DAPK1, SIRT2, TAB1, CRIM1, CTSZ, H6PD, VCP, GFER, ABCA2, IL7R, MPZL3, LRPAP1, RORC, IL31RA, TTBK2, SPINK2, GGPS1, FKBP1A, ALDH16A1, PXDN, PTPRF, TFRC, ADGRG1, DHRS3, GBA2, TBXA2R, ADAM28, SBK1, COL4A4, SLC22A3, CRELD2, SIK2, RAB35, VCL, MUC4, CCNH, PRPF4, IGFBP2, ANGPTL6, EIF2AK4, CSNK2A1, KIR2DS4, CAPN2, PSEN1, PIM3, QPCT, CELA1, TGFBR1, CDK9, ADRB1, PLIN2, CD3G, CD6, TNFRSF10C, ALDH5A1, NR1D1, KLHL9, ADGRL1, KCNA3, PIK3IP1, ANG, PSMB6, SULT2B1, RPS6KA4, PDE2A, MAPKAPK2, CLCN3, POR, MARK2, IGF2, ALDH9A1, PIGF, S1PR5, SMPDL3A, CHL1, PDE6D, NEGR1, LRP8, TGFB2, SEMA7A, ADA2, ZAP70, ARSA, ST6GAL1, CD164L2, PKD2L1, HPD, KLHL7, FAM20A, SLC1A7, ITGAE, H4C5, EPHA1, DCLK2, PRSS33, PHKG1, DOT1L, FFAR4, LDLR, GPI, CD59, RARB, TPP1, HRH4, NOG, SERPINC1, LTBP4, KISS1R, PTPRJ, CCL4L1, CRTAP, PIK3C3, SERPINF2, NR2C1, PTPRC, FCGR3A, SMO, TREM1, SMAD3, SLC27A4, CDC42BPA, UGT2B28, SNAP23, CACNA1A, ORM1, C1QC, CD40, FGF17, EGLN1, MAP4K4, BCAT1, KCNS1, TPH1, PLD2, S1PR2, IMPDH1, CSNK1G2, KHK, CSNK2A2, HTRA4, CD55, SLCO5A1, FUCA1, MAST4, IL12RB2, LILRA3, ESAM, CPT1A, LRRC4, DNMT3B, CD46, IDO1, ADAMTS8, VRK1, SUMF1, MLYCD, OXSR1, GPR135, FN1, SOD1, ABHD16A, PASK, THBD, CCR3, PCYOX1, PDGFC, PRKCE, MRGPRE, NTNG1, H1-4, GPR35, OLFML2A, PAM, APP, CAPN1, PTGES, CTRC, ANXA1, KBTBD8, MAPK8, KLHL27, H4C16, LAMB2, GPLD1, GPR75, DYRK1A, GPD2, CHRNE, PIK3CG, STK17A, ADAMTS2, KLHL30, GPR162, CES1, VSIG2, OCLN, HDAC3, NFKBIA, GPNMB, HAGH, IL27, CACNA1C, GHRL, MAST3, TNK1, TTK, CD53, LIMK2, TIE1, SERPINB6, PROZ, NOS3, TNFRSF21, TNFSF4, POMC, ESM1, ERAP1, UGT2B11, GPR171, UCHL3, PRKAA1, UBA6, CCL25, H4C12, CD300LD, ATG4C, SLC2A5, FNTB, FLT1, ITGA7, SCD, NOTCH2, LCN8, NEK10, KLHL28, DHFR, DMPK, ACACA, ALDH1A2, COL26A1, SULT1B1, RPS6KB2, DPEP3, PRF1, KCNJ10, PKN3, TTN, GUCY2C, PPIL3, TUBB1, SPX, ST3GAL2, LAIR2, CCN2, CD300C, ALOX5, TPSAB1, ITGA3, PRTN3, CD160, SLC22A1, METAP2, NAGA, ITGA2, XCL2, CD226, SLC18A1, FKBP4, IL10RB, ACLY, BCL2, MGMT, SELENOP, HPGDS, MSLN, DNMT1, GALE, KLHL17, RB1, ICOSLG, TSHR, CSF2RB, ERP29, GGT5, ATP7B, COL17A1, STK3, ITGB1, IL17RB, ODC1, RAD51, HLCS, FGFR1, SLC67A1, ADAMTS6, DNPEP, RPS6KA2, CLCN2, ATP2C2, LNPEP, CASP9, SEMA6B, CAMK2G, ICAM2, PLK3, TUBA1C, MFGE8, PDE6G, GZMA, P4HTM, PDCD4, PSMB3, CES2, MYLK, PPT1, FPGS, CD5, PDCD1, VIT, PLXNB1, SCN5A, MC1R, IFITM1, GRK7, GPR146, FCGR2A, SPON2, S1PR1, SLC22A4, SRM, CD3E, CDK8, NISCH, SCG5, IL10, CA11, CTSH, CRY2, SELENOS, PPARA, EGFL8, COPA, MITF, PINK1, BTD, S100A13, C3, ADAM12, BMPR1A, MAP3K10, HSD17B3, ADORA2B, ALOX5AP, PIP4K2C, SYK, TYMS, EPHA4, GABBR1, HDAC4, DEFA3, BAMBI, KCNJ2, GPR19, IL17D, PVR, LCN2, TUBB6, MAN2B1, CASP8, PDCD1LG2, ABCC6, PLA2G2C, LGALS9, REV3L, CDH1, CCR8, TSPO, NUCB2, CYP2U1, LYZ, PCOLCE, LILRB4, FGFBP2, CAMKK2, TARS1, LMTK3, HSPG2, RNASE6, CFD, HTR3B, TNFSF14, CHRNA2, IL6ST, XBP1, PRKCB, CYP24A1, FGF9, HPGD, ADAM17, GANC, LMCD1, P2RY1, KLHL5, MAP2K2, ULBP2, UHMK1, CDKL1, HLA-DOB, LRRK1, ITGA5, BRPF3, VEGFA, SLC5A9, BMP2, PCYOX1L, CHID1, TOP1MT, ABCG2, SMPD2, PLCG2, FPR2, GPR85, AMD1, IRAK2, LOXL3, ABCG1, ABCA13, EGF, LGALS3, LTBP3, P2RY12, NR1H3, SFRP5, FOLR2, P2RY2, HSD3B7, CDH13, MAP3K8, MIF, CEACAM6, CD200R1, TPCN1, FCGRT, RNASE3, MMP19, CDC25B, CCND2, PTK2B, LEP, DERL1, CACNA2D4, TNKS, TMIGD2, CPXM1, CSNK1G1, APH1B, MMP17, GSK3B, TUBD1, CAMK1, SLC2A4, ASGR1, GAN, CNDP1, IL1RN, STK25, CAMKK1, TAPBPL, FCGR2C, HLA-DPB1, NGFR, RAF1, AXL, IL18R1, MCOLN1, HSD17B7, LAD1, BRSK1, IGSF11, EEF2, NEK7, NUAK1, HCAR1, PSMB10, LY9, ISG15, TNFAIP2, CACNA1E, SYT15, LTA4H, AKR1A1, FLT3LG, VMO1, FAM20C, PTGDR, SIGLEC9, FBN1, SLCO4C1, KRT18, PDK1, COL13A1, ULK1, IL1R1, CCR10, FYN, GDF10, STK24, MVD, GANAB, EFTUD2, ITM2B, CYP21A2, TNFSF13, ANTXR2, RYR1, PEPD, MAST2, VCAN, PIK3C2B, SRD5A3, TAF1A, BPNT1, OAS1, DYRK2, SPP1, ABCC4, PIK3CD, CD1C, TGFBI, MPO, GNLY, GPR141, CXCR2, TDP1, IL18RAP, GSTA4, SLC5A2, RLN2, WNK2, TPO, THRB, WNT10B, TK2, LGMN, GPR153, CSNK1A1L, WNT7A, GH1, USP47, ECE1, XYLT1, H3C4, TRPV5, CTDSP1, COL7A1, RORA, ADAMDEC1, OXTR, MCHR1, EPHB4, CD27, PIN1, CHIT1, STK40, PIGT, CA4, SPINT1, CORIN, CD70, AMY2B, ABAT, SLC6A9, GSTM2, SCN2B, TNFRSF18, GCK, AGRN, TYMP, MAP2K3, DRAXIN, ROCK1, P4HA1, CCR9, PRRT3, CD207, NFKB1, NCAM1, SLC6A6, LILRA1, NCR3, DHFR2, ADA, GSTP1, ADGRG3, PLAU, CHST11, MBNL1, HPSE, NOD2, DEFA4, THRA, ADAMTSL4, TBK1, SLC18A2, PTGFRN, KLHL22, FSTL4, PIM1, HSP90AB1, ULK2, THNSL2, JAK2, TAC3, PDE6H, H3C6, S100A12, GSS, GRIK4, SIDT2, SPINT2, KCNN4, B2M, ATRN, GGCX, ERBB3, RXFP2, TMED10, COL6A1, GALNT1, BCL2L1, CAPNS1, ACP1, PLK1, SLC2A1, ACTN4, ABCC1, LILRA6, KCNK6, NQO2, ACVRL1, MBTPS1, CXCR4, CXCR5, SLC12A6, KLHL6, SORD, CBLN3, SRPK1, ESR1, HLA-DRB1, KLRK1, PLAUR, IK, MAPK3, COL5A1, MANBA, VKORC1L1, HSD17B14, SERPINB2, NEK8, COXFA4, COMT, MMRN1, PTPN12, ARNT, CCND3, ADH5, CD101, LPAR6, HSPB1, AURKC, TK1, EHMT1, PZP, CYP2R1, FFAR3, TSSK4, TXNRD1, NID2, NEK3, NRBP1, CCL3L1, MAPK13, TNFRSF10D, IGF1R, CDK18, ASIC1, ROCK2, ALDH2, ME1, LPAR1, CLEC10A, FCRL5, CCNA2, PLA2G12A, CXCL1, PAK1, CASP6, LAMC1, PSMG3, SLC12A7, KLHL2, SGK3, KARS1, SRC, PLBD2, ENTPD1, TLR2, BLM, TGFBR3, KLHL24, RET, PARP4, SFTPD, AGGF1, SRGN, C4BPA, MLX, EDN1, GFPT1, DGCR6, CLEC3B, STAT1, LMNA, PPP3CA, NAE1, BTN3A3, ITPR1, HABP4, CHGB, KLHL18, FCRL2, CYP4F2, CCNE1, CD300A, PRB3, PGGT1B, CASP2, KCNA6, NAALAD2, STAT3, ADAM9, PTPN22, SCNN1A, SFN, TGFB3, NID1, RSPO4, TIMP3, CD14, RARA, ABI3BP, WNT16, NR1H2, LIG1, PRR4, POLE, KYNU, KRT8, CD28, ENGASE, EPHX1, IMPDH2, CNR2, SLC5A6, TLR1, KCNE1, ERP44, GSR, DHCR7, CAD, ACKR1, KLHL25, CD164, EP300, METRN, SERPINE1, SCN9A, CFH, SLC16A1, DAGLA, KIF11, KCNN3, HNRNPA1, CASP7, VASH1, APOD, ALDH1B1, TNFRSF11A, ABCC2, CRISP2, KDM4C, PRKCD, COL4A2, MSR1, DCT, NEK9, C5, CST7, CAT, TMEM123, PGLYRP2, SERPINB8, CCL4L2, TLR4, RIPK2, NUP62, THBS2, OBSCN, ABCB1, FBLN5, HLA-DRB5, RELA, PSMB8, DNASE1, MMP15, LAMA5, BOLA1, CHADL, IARS1, HEXA, HTT, TNXB, BCAM, TP53, PCSK5, NELL2, GPR3, THBS3, KLHL8, NCR1, HYAL3, CXCL6, SSR1, SQLE, DUT, EDEM2, PTGER2, MAPK7, INSR, ATP2C1, CHEK2, CHST12, PGD, TNFSF12, COQ8A, PRKCI, GSN, AKT1, GAA, VCAM1, HPX, IL4I1, CDK17, GPR84, FKBP7, ACACB, PPM1B, CD9, SIRT1, CYP4V2, PF4V1, PRKD3, RYK, BAD, TEX14, KDM1A, VPREB1, EIF4H, CMKLR1, TNK2, PDE7A, CCR2, RXRA, SLC4A1, LRRN1, SLC5A3, COL15A1, CD300LF, MGST2, ILK, PDE6B, ADRB2, COL4A1, TAC4, DEAF1, NPC1, COL4A3, WFIKKN1, RTN3, CYP4F22, OLFML2B, CILK1, MGAM, TXNRD2, FLT3, PAK6, LYG1, DAG1, YWHAG, CRHR2, CPA3, YARS1, AGER, WNT5B, FCER1A, KCNC3, CES4A, PTAFR, CSNK1D, HP, KIR3DL2, B4GALT1, CAMK2D, CYP2S1, PTGER4, RHD, HDAC11, GPX1, ACVR1B, CCNE2, CHI3L1, LPAR5, ANXA2, ITGA10, NAT1, TRPV2, TULP3, AKT2, GYPB, AIMP1, CBR3, FCRL3, GLIPR1L1, JAM2, LGR4, GSTM5, AGPAT2, PARP1, HS3ST1, FAAH, IL18, H3-3A, ATF1, MTOR, ECRG4, CR1L, PPIL2, PLD1, TPSD1, PODN, SIGMAR1, CDK6, PI3, GIPR, PPOX, CHRFAM7A, SCPEP1, RIOK2, SGK2, ADRA2A, ITLN1, FBN2, FKBP2, NUP210, KIR2DL4, S1PR3, FKTN, AKR1C2, C2, UBE2N, SLC6A19, ICOS, KCNMA1, PPIA, PRMT3, WDR5, FLRT1, PIK3CB, EMID1, UMPS, BRSK2, CCRL2, PDE8B, ABCB4, SLC44A1, ATP1B3, RTN4, CDC25A, COL19A1, KCNH3, CCL3, ACVR1, CCNT1, STX1A, IL33R, MGLL, TGFA, GSTK1, TRPC3, CPT2, EGLN2, ENTPD6, HSP90B1, PRSS36, PDE4B, ALB, IL17RC, LTBR, ATP2A1, CLEC11A, IL15RA, CDK11A, IL32, GRIK3, KLHL32, CDK11B, MADCAM1, SERPINB10, SFRP1, PHKG2, HSPA5, LINGO2, EMILIN2, CNTNAP3, IL1RAP, CD247, PDE6C, ALDH7A1, FCGR2B, DHRS12, NR3C2, MFAP1, DHRS7, POLD1, P2RX7, MAG, BMP8B, LAP3, TNFRSF13B, ITGA6, KCNH8, TGM3, MAPK11, ACVR1C, LEPR, ERN1, TCN2, CYB5D2, FCGBP, PIP4K2B, BIRC3, ABL1, CD1D, ITGAX, QSOX1, TFF3, TMED9, CXCL8, MAPK6, F2RL1, KLHL29, SGSH, FAM3B, NOS2, PTH2R, DPEP2, OXER1, PTP4A1, LATS2, STK36, GRK4, CSNK1A1, TIMP2, LOX, SCGB3A2, DNASE1L3, SRPK2, GZMH, SLCO4A1, ALPL, FASLG, SLC9A3, DPP8, NUCB1, FBLN2, CHRNB2, PTP4A2, IKBKB, SLC6A12, CCNA1, PRR29, DHRS4L2, GLB1, H4C8, SDR42E1, VRK2, GGT1, HIF1A, LAMA2, IMPA1, DRD4, GNRH1, LY96, PSMB1, SLC28A3, HLA-G, PPIH, CNR1, CD37, ATP2B4, BMP4, TPBG, ADGRE3, AGRP, MERTK, SLC40A1, ADK, MATK, IL7, SULT1A1, CRB2, PLSCR1, SOD2, KLRC2, EPAS1, JAK3, ESR2, SUCNR1, HLA-DRA, TNFRSF13C, SPACA3, DDR1, CHI3L2, RPS6KA5, MCL1, FKRP, DKK2, MATN2, MGP, XCR1, TGM2, CELSR1, SLC7A5, NRXN1, LACTB, L3MBTL1, COL5A2, SIRPG, UGT8, PPID, SLC12A1, KCNQ1, ATIC, LILRA2, CD320, SOAT1, SLC6A20, SCRG1, LIPE, LAG3, IGFALS, BMP6, CDCP1, ADHFE1, ANKK1, GPR17, IFNG, PPAT, ARSG, NEK1, SLC9A1, AEBP1, CDA, KCNG2, CD63, ULK3, CD7, GPX2, ERO1A, MCOLN3, SIAE, CDK7, IL24, PRSS53, FCGR1A, FAS, CD274, CD22, FASN, PSMB9, FGR, JAML, XCL1, PPIG, PSPN, MAP3K5, KCNK7, PCSK6, CILP, GSTO2, GFM1, KCNK17, CTNNB1, LDHA, CD1A, CD72, NOTCH1, MPZ, SAMD1, CCL28, SERPINB1, RETN, CA8, TNFSF10, TEK, PKD2, CCR7, C1QB, CD180, ABCA3, RIPK3, PDE4A, SLC41A2, MINK1, CD3D, DUSP3, COL24A1, KCNJ15, HIPK2, STK38, RNASE1, CCR1, HSD17B1, JUN, PDE9A, TXNDC12, CBR1, RPS6KB1, NECTIN3, CARM1, GUCY2D, TPCN2, SLC6A16, STK11, PRKCA, SLAMF1, HDAC1, IL2RA, PIK3R1, VAMP2, IL40, PROK2, CD300LB, KALRN, DCK, BRAF, TNIK, SPEG, P2RX1, PSMA4, GAK, LIPH, CCL2, GYPA, GABRD, PTX3, GPA33, TRIO, KLKB1, AQP1, TTL, MAP3K12, HCN3, F7, CD86, KLHL21, CPAMD8, ADAMTS4, SERPINA1, IL15, CALM3, H1-0, FGFBP3, RAMP3, TAFA1, CALM1, AXIN2, BRCA1, THBS1, MAP3K1, CLK4, ATP1A4, DHRS13, CYTL1, SLC22A31, MAP3K6, S100A9, SCN8A, OGA, CD8B, TUBB2A, SMPD1, EMC10, DMKN, MKNK2, CD47, ATP2A3, KCNJ12, APOM, ITK, UPK3A, GALNS, AHR, STK32C, PLGLB1, SCP2, MGAT4A, ITPR2, MAP4K2, ST3GAL3, IL4, KLHL26, PON2, COCH, OPRL1, KLHL20, P2RY6, WNT3, GSTO1, EPHB1, PLA2G4B, LPL, LTB4R, ADGRE2, HMGB2, PDIA3, PLXNC1, CEACAM3, GPM6A, COL18A1, CEL, GZMB, GLP1R, KCNH2, SLC3A2, MAPK9, CD33, PEAK1, SARAF, UPP1, SELL, GRM2, PTK2, FSTL3, IFIT1, MME, CD44, DPP4, CYP26B1, ADM2, IVNS1ABP, PLK2, ACP2, PI16, IFNAR1, CD96, ALCAM, SELP, IGFBP6, PLA2G15, STK35, PNP, BSG, TLR5, CDK12, SLPI, KEAP1, PSMA7, PDE1B, SNAP29, SSTR3, PREP, CD109, ACP5, UTP11, GSTT1, TF, ICAM1, APEX1, RCE1, EGLN3, TNFRSF10B, IGFBP7, CD151, ADAMTS17, CKLF, EPHB6, RHCE, SLC29A2, DPP7, KIR2DL3, CD83, CAMK1D, DNMT3A, APOA2, GPR132, GUSB, F5, GFM2, PPIL6, VEGFB, LEFTY1, PDGFA, C1QTNF6, TUBG2, KLHL23, HTR3A, RNPEP, TFPI, SAE1, CYP1B1, CR2, TEC, IL16, PSMB7, MYDGF, CCL8, ENPP1, THSD1, NKTR, MAP4K5, EREG, DHRS4, ACTN1, C6orf120, PIGK, SECTM1, GALNT2, UGT2B17, MAPK14, CTSB, PLA2G4A, SMG1, SCD5, TNFRSF1A, C1QA, VKORC1, GPR160, EPDR1, IL10RA, DHRS9, CD244, NDFIP1, CLCF1, ITGA4, WNT11, INHBB, VWF, IL1B, ITGA9, CTSG, SELPLG, PCOLCE2, TULP2, FBLN7, CPT1B, ALOX12, PTGS1, GLO1, BRD3, GZMM, TWSG1, CAPZA2, CACNA1D, IMPA2, KSR1, MOK, PLAT, SCGB3A1, NLGN2, PRSS1, PLTP, PARP3, TLR10, MUC6, ABCC10, WEE1, PRCP, CACNG6, PYGL, GRIN3A, PTPN11, LOXL2, TRPM6, GSTM3, MR1, SDC2, REG4, CHST2, SIGLEC12, ICMT, OLFM4, SLC24A1, CPM, IGLL1, MPL, H3C2, F11R, STKLD1, CYP46A1, GPX4, CCND1, TSPEAR, TRPM7, F2R, CCDC3, EVI2B, LTB, TOP2B, ENPP5, SIRPA, FNTA, CCL4, MASP2, ACVR2A, JAM3, CDK20, RARG, IFNGR2, CTLA4, MAP3K4, MAP2K5, GAS6, HTRA3, TRPM2, FBP1, RBBP9, ITIH3, OLFML1, NODAL, PPIE, C4B, ENDOU, CSF1, CD58, TAS1R3, SLC22A14, PDE7B, GBA1, CXCR6, OPN1SW, LY75, ITGB2, ZP3, KDSR, TNFAIP6, PRKG2, GPR68, ORM2, CYP2J2, NAAA, CTSF, GPR42, CDK19, CDK4, TRPV4, PF4, TNF, NEU1, OVCH1, NAGLU, NCEH1, IL18BP, BMP8A, PPP5C, STYK1, LRP1, BTN3A1, BTLA, CYP2E1, GPX3, CST3, SCGB1C1, BMP2K, UQCC3, BIRC2, PLEK, ITGAM, GPC1, FGFRL1, STK17B, ENG, PARP2, LAIR1, PTGS2, ITIH4, NT5E, KLHL12, IL1R2, EPOR, COL6A3, AZIN1, HSP90AA1, IKBKE, PDZD2, NEK6, POGLUT1, KLK14, GMNN, PCSK7, TNFRSF17, STAT6, TRPV6, PTGDS, VSIR, ESRRA, NR1D2, PIK3CA, LRRN3, GFOD2, HGF, FGF2, DYRK4, TYK2, CA13, FES, GREM2, SERPINE2, ADAM23, PSMB4, CACNG8, CYP4F12, SIK3, HSPH1, CD300E, SLC12A2, LEAP2, LRRK2, SMPDL3B, METAP1, TEX101, ATRAID, ANGPT2, LARS1, TCN1, SIK1, PGF, CA6, KDM4A, DSTYK, MAN1B1, ENPP3, SLAMF7, LIMK1, STIM2, PSENEN, SCNN1D, MDM2, PRSS22, CHSY1, TBXAS1, CHEK1, RIOK1, CLU, FGFR2, GGH, NCOR2, ADAM10, KLK1, KLRB1, FKBP9, LGALS3BP, MAP3K11, BTNL8, NOD1, GLUL, ERCC5, ROR2, PRKCH, VIPR2, FKBP11, GRN, APOBEC3A, BICD1, PKD2L2, NR1I3, GALC, IGSF8, SFTPB, NAXE, CACNB2, CALU, SIGLEC5, ATG4B, EIF2AK3, LILRB1, FGL2, F13A1, NBL1, H3-3B, INSL3, ERBIN, STK39, PRG4, ENC1, SLK, PPP1CA, KLHL35, FKBP15, TXK, TOR2A, HMGB1, IFNAR2, RGS12, GGT7, LPAR2, TG, KLHL3, TXN, SLC22A5, ITGB7, ICAM3, PTPRB, SEMA4D, ATM, ITGAL, KCNC4, ACE, MGST3, NR3C1, KCNG1, ATP1B2, IL34, NOTCH4, CDKN1A, TAOK3, STK38L, RYR2, ALOX15, CD52, HIPK1, DKK3, TNFSF13B, CASP1, S1PR4, RLN1, PTPRA, GRK6, CSNK1G3, CD82, GP5, SLC22A16, EBPL, ACP3, CALCRL, SPOCK2, UCHL1, MPI, PDIA6, LILRA4, EFNA1, CD200, PTPN1, CCR6, BCL2A1, DDO, NETO2, PHOSPHO1, CD93, APOL1, CD84, LY86, CSF3R, F10, LMTK2, SERPINB9, ITPR3, CTSW, GSTZ1, AMH, APOBEC3G, BIRC5, TUFT1, IL20RB, NQO1, CDC42BPB, PTGIR, CD2, TUBE1, GYPE, SLC6A13, LAMC3, SCN3A, KLHL36, OVGP1, PARM1, SV2A, CDK13, CD48, MMP9, MCOLN2, RTN4RL1, SLC22A17, NTSR1, PTPRS, PROS1, CD38, GP1BA, NR1I2, NUAK2, HSD17B11, CD81, VIM, ERBB2, GPR20, MARK3, PDE4D, FAT4, COL1A1, TGM1, CYSLTR2, ITGAD, CHST8, CYP17A1, HRH1, ECM1, GPR15, AKR1C3, MMP11, EPHB3, SEMA3C, BOLA3, KCNB1, ENPP2, DHRS7B, EFEMP2, PIK3C2A, TRPC1, GP9, WNT10A, HBEGF, ADAMTS5, ABCC3, FKBP1B, FAM3C, HTR6, NRP1, EHMT2, KCNQ4, CYB5R3, RIOK3, CCNB1, DPYD, GDF9, DAGLB, S100A8, KCNA2, GNS, CAPZA1, FGFR4, IGF2R, GRIK1, GDF11, MASTL, NR2F6, SMC3, GRIN2D, PTPRG, TUB, GPBAR1, PAK4, COL9A2, CX3CR1, ATP2B2, PMEL, VAMP8, GZMK, FMO4, EIF4E, TRPC6, IGFBP3, COL9A3, TXNRD3, UGCG, EIF4A1, LYPD5, MFNG, LRRC4B, LIPA, TNFRSF14, TNFRSF4, NMB, CNP, OLR1, DDOST, RECQL, PSAP, NR6A1, PRKCZ, STK32B, HDAC7, PIK3R4, IL12A, C8G, HSPA1B, CAMK4, RIPK4, SLC27A1, NAPSA, TUBA1A, LGR6, PKN1, HFE, LIPN, FURIN, P3H1, SERPINI1, EPHA10, CA2, CCR5, LRRC17, PAOX, CD1B, PNMT, CNGA1, LTBP2, DYRK1B, F12, CSNK1E, CDK3, PLA2G7, P2RY13, FFAR2, SGK1, FZD3, TSG101, KLHL33, RNASET2, PRKCSH, TKT, P2RX4, VDR, ABCC5, LAMB3, MINPP1, PTGFR, SLC39A6, CATSPER1, LTF, ATP1B1, ACVR2B, SIGLEC6, HAPLN3, TACR2, KL, LYN, PLA2G6, FLT4, F2RL3, CELSR2, PTPRN, IFI30, GSTCD, TNFRSF25, TMEM9B, CYP2D6, ANGPT4, PPARD, JAK1, SLAMF6, MMP1, SENP7, ST3GAL1, MAP3K14, ANGPT1, EFNA5, GSTM1, RNLS, FMO5, TLR6, ADAMTS13, TRPM4, FCER2, LIPC, C4A, BRD2, TRAP1, SLC12A3, TNFSF8, MS4A1, SLC29A3, HLA-C, PRKD1, CCR4, ABHD12, BLK, COL6A2, GCLC, EPHX2, MMRN2, HCAR3, TUBB2B, SLC47A1, SLC12A4, CASP3, ALDH8A1, EDN3, RAMP1, CYP2C8, CRISP3, MMP24, PDGFB, MLKL, ADORA3, SLC15A2, GDF7, TLK1, RRM1, CD8A, TGFBR2, IL17RE, PDE8A, ALDH3A2, CD4, SEMA3A, LILRA5, PPME1, CTBS, PSMB5, KBTBD7, PMP22, TNKS2, HLA-DPA1, CD302, NEK11, KLRC1, GPR18, PLAA, PPWD1, CYP4F3, KMO, CTSK, BACE1, ST3GAL4, PSMB11, STAT5A, EIF2AK2, CHRNA10, FDPS, CTSA, MAP3K3, ITGAV, CRTAM, SEMA4B, CR1, LILRB5, MELTF, DST, CSF1R, RANBP2, CXCL16, NMUR1, IL11RA, NMT1, LIPM, MYO3B, ELANE, MMP28, CETP, MST1, NEK4, COL10A1, SIGLEC7, BPHL, NECTIN1, PRKAB1, COL11A2, GRIN3B, LRG1, ALDH1A1, IL17RA, CTSS, SLC7A7, DAPK3, S100B, AHCY, CHUK, PRKD2, AKR1C1, MAP3K13, AURKA, IGFBP4, ST14, TNFRSF8, COQ8B, PDGFD, KCNQ5, HMGCR, MGST1, TNNC1, MAK, KDM1B, TNFRSF1B, JAG1, MMP14, DNAJB11, ITIH2, C5AR1, TSSK6, PXDNL, ADAMTS1, BPI, CD79B, EPHB2, IFNL1, FPR1, TUBB, PPIL1, KCNT1, IMPG2, HLA-DQA2, QSOX2, WNK1, CSK, TUBB4A, MARK4, ABL2, CYP27A1, RPN2, YES1, HILPDA, TPMT, CD1E, ATR, SIGLEC10, STK4, ITGB3, SOAT2, LGALS8, RTN4R, LPAR3, MAP2K1, GPR55, MANF, NR4A2, CDC42BPG, FOLR3, PTK7, NENF, DBH, HKDC1, CACNA2D3, C1RL, RRM2B, PRKCQ, IL4R, CXCR1, ATP2A2, HMOX1, CPA5, HDAC10, IL21R, COL8A2, RPS6KL1, FARS2, DCPS, CISD1
